Gene lists read by software from the paper's tables and supplementary files (Rummagene). Names were converted to human gene symbols, whatever the organism studied; row order is not kept.

Genes (10): AQP4 GAS7 MAPRE1 MYT1L PRKCA PRKCB RGS14 RYR1 SNCA SORL1
Column: 1471-2105-9-26.nxml--Unnamed_5
Caption: Figure 4A presents the result of this analysis and shows the log**2**  Probe sets associated with the 5 most significant mRNA changes in mice and whose human ortholog showed significant same-sign regulation (i.e. concordant, A) or significant different-sign regulation (i.e. discordant, B). PS, GS, logFC and P stand for probe set, gene symbol, log2 fold change and p-value respectively. P-values in the human dataset (last column) are Bonferroni-corrected to adjust for multiple testing (44'928 human probe sets in total)human GSSNCAMYT1LPRKCB1RGS14GAS7AQP4PRKCARYR1SORL1MAPRE1

Paper: PMC2267709
